Paper: PMC11540224
Source: Rummagene, which extracts columns of genes from supplementary tables. Genes are given as human symbols even where the study used another organism, and not in the table's order.

Column: pone.0307049.s005.xlsx-032123-Name; pone.0307049.s005.xlsx-Fig_6B_Supporting_Data-Name
Genes (5): BCL11A, CRBN, EIF2AK1, GAPDH, ZBTB7A
